Paper: PMC7195420
Source: Rummagene, which extracts columns of genes from supplementary tables. Genes are given as human symbols even where the study used another organism, and not in the table's order.

Column: 41467_2020_15959_MOESM4_ESM.xlsx-5A-TCGA; 41467_2020_15959_MOESM4_ESM.xlsx-5A-Unnamed_1
Genes (43): CXCL10 PDGFA GZMB CD80 SLC2A1 LAG3 CD274 ICAM1 CDKN1A VEGFC VEGFA TGFA IRF1 CD3E FLT4 FLT1 KDR PDCD1LG2 PDGFC HLA-DRA LDHA CCL5 STAT1 PDGFB LDHB CTLA4 CD8A HIF1A PRF1 CD4 CXCR5 CD28 VEGFB CDKN1B LDHC EPO CCR5 PDGFRB IDO1 CIITA IFNG PDCD1 CDKN2A
